Paper: PMC10258594
Gene lists read by software from the paper's tables and supplementary files (Rummagene). Names were converted to human gene symbols, whatever the organism studied; row order is not kept.

Column: BCN-13-625.nxml--Unnamed_1
Caption: denaturation at 94°C for 15 s, annealing at the appropriate temperature for 30 s (**Table 1**)  Real-time polymerase chain reaction primer sequencesTHDATNURR1PITX3LMX1AAADCNESTINOct4SOX2GAPDH
Genes (8): DDC, GAPDH, LMX1A, NR4A2, PITX3, SLC6A3, SOX2, TH
